Paper: PMC3115841
Gene lists read by software from the paper's tables and supplementary files (Rummagene). Names were converted to human gene symbols, whatever the organism studied; row order is not kept.

Column: 1750-1172-6-24.nxml--GENE
Caption: A list of genes implicated in X-linked cerebellar dysgenesis is provided in Table **1**  List of genes implicated in X-linked cerebellar dysgenesisOPHN1CASKSLC9A6DCK1ABC7OFD1MID1FMR1MECP2-ZIC3L1CAMAP1S2ARXDCXFLNA
Genes (14): ABCB7 AP1S2 ARX CASK DCX FLNA FMR1 L1CAM MECP2 MID1 OFD1 OPHN1 SLC9A6 ZIC3
